Source: Rummagene, which extracts columns of genes from supplementary tables. Genes are given as human symbols even where the study used another organism, and not in the table's order.

Genes (6): C4A, C6, C5, C7, C3, C2
Column: MPP-25-e70044-s005.xlsx-Table_S5-Unnamed_4

Paper: PMC11667101
